Paper: PMC8756654
Gene lists read by software from the paper's tables and supplementary files (Rummagene). Names were converted to human gene symbols, whatever the organism studied; row order is not kept.

Column: 12885_2021_Article_9148.nxml--Gene_name
Caption: as described above, cluster analysis was performed for gene expression, as shown in Table **2**  Genes used for clustering analysisGPT2ITGA2ITGA7ITGAXITGB5PSAT1SRC
Genes (7): CAV1 HK1 ITGA3 ITGA9 ITGB1 ITGB6 PSPH

Column: 12885_2021_Article_9148.nxml--Unnamed_1
Caption: as described above, cluster analysis was performed for gene expression, as shown in Table **2**  Genes used for clustering analysisGPT2ITGA2ITGA7ITGAXITGB5PSAT1SRC
Genes (7): GLUD1 HOOK1 ITGA4 ITGAL ITGB2 LDHA ROCK2

Column: 12885_2021_Article_9148.nxml--Unnamed_2
Caption: as described above, cluster analysis was performed for gene expression, as shown in Table **2**  Genes used for clustering analysisGPT2ITGA2ITGA7ITGAXITGB5PSAT1SRC
Genes (7): GOT1 ITGA1 ITGA5 ITGAM ITGB3 LDHB SLC1A5

Column: 12885_2021_Article_9148.nxml--Unnamed_3
Caption: as described above, cluster analysis was performed for gene expression, as shown in Table **2**  Genes used for clustering analysisGPT2ITGA2ITGA7ITGAXITGB5PSAT1SRC
Genes (7): GPT ITGA11 ITGA6 ITGAV ITGB4 PHGDH SLC7A5

Column: 12885_2021_Article_9148.nxml--Unnamed_4
Caption: as described above, cluster analysis was performed for gene expression, as shown in Table **2**  Genes used for clustering analysisGPT2ITGA2ITGA7ITGAXITGB5PSAT1SRC
Genes (7): GPT2 ITGA2 ITGA7 ITGAX ITGB5 PSAT1 SRC
